Paper: PMC7178946
Source: Rummagene, which extracts columns of genes from supplementary tables. Genes are given as human symbols even where the study used another organism, and not in the table's order.

Column: 12866_2020_1762_MOESM4_ESM.docx-0-Symbol
Caption: then evaluated the methylation profile of four tumour and normal tissues pairs at the 59**4**  Additional file 4 Table S2. Significantly differentially methylated probes that located within the differentially expressed genes between tumour and normal colon tissues from CRC patients (n = 4)
Genes (54): ZNRF3, RELN, FOLR2, SCG2, GPNMB, SORCS1, TRIM29, OTOP2, EPHB1, TLX1, CCDC68, VSTM2A, CHST4, ARHGAP20, NEBL, IGSF9, MT1M, P2RX2, INHBA, STOX2, C3, KLK10, GRIN2D, LSP1, COLEC12, MS4A7, SP5, PPM1H, FOXA2, CAMK2N1, CPNE8, ZSCAN18, PRKG2, HMCN2, FREM2, ANKRD13B, RCN1, PRIMA1, FABP6, FCRLA, TOP1MT, CHP2, GFRA2, PI16, PADI2, PLCB1, PCOLCE2, SEMA6D, ASCL2, HAND2, SRD5A3, GAD1, GNG2, SFRP2
